Gene lists read by software from the paper's tables and supplementary files (Rummagene). Names were converted to human gene symbols, whatever the organism studied; row order is not kept.

Genes (101): ABCC2, ABCG2, ABHD12, ACE2, ALDOC, AP3S1, APOA1, APOA4, APOC3, B4GALT1, B4GALT6, BLNK, BTD, C11orf24, CAP1, CARD10, CCSER2, CD81, CD82, CDHR5, CEP350, CLCN5, CPS1, CUBN, CYB5A, CYP2U1, DAB1, DEGS2, DGAT1, DHDH, DPP4, EZR, FLVCR1, FLVCR2, GABRE, GBA3, GLS, GLUL, GSDME, KCNH6, KHK, KITLG, LCORL, LDHA, LRRC59, MANBA, MEP1A, MEP1B, MGAM, MGAT4B, MS4A8, MTARC2, MUC17, NAALADL1, NHERF1, NOLC1, OIT3, OSGIN1, PAQR3, PBLD, PEPD, PFKP, PGRMC2, PHLPP2, PIGS, PLB1, PMP22, PPARA, PRKAR1A, PRLR, PRODH, PTTG1IP, REEP3, REEP6, RNF130, RNF141, RRAS2, RTN4, SEMA4C, SESN3, SLC12A4, SLC15A1, SLC2A5, SLC31A1, SLC36A1, SLC46A3, SLC5A1, SLC5A11, SLC5A4, SLC6A19, SLC6A4, SLCO3A1, SMAD9, SMIM24, STAU2, SULT1C3, TKFC, TMED4, TOR1AIP2, TULP4, XPNPEP2
Column: mmc1.xlsx-Supplementary_Table_7-Supplementary_Table_7
Caption: Supplementary Tables 1-16, 18-20, and 22-24

Genes (180): ABCB1, ABCC2, ABCG2, ABHD12, ABHD6, ACHE, ADI1, ADM2, ALDOC, ANKRD46, AP2B1, AP3S1, APOA1, APOC3, ASAH1, B4GALT1, B4GALT5, B4GALT6, BCAN, BEND7, BLNK, BMF, BRWD3, BTD, BTG1, C11orf24, CBS, CCDC152, CCDC25, CCSER2, CDC14A, CDC14B, CDC50B, CDYL2, CEP350, CERK, CHRNA7, CLCN5, CNST, COL10A1, CREB3L3, CREG1, CRY2, CXXC5, CYP2U1, DAB1, DEGS2, DENND1A, DHDH, DHRS7, DISC1, DPP4, ELMOD2, ESPL1, ESPN, EZR, FADS6, FAM217B, FLVCR1, FLVCR2, G6PC1, GALNT6, GBA3, GCNT2, GLS, GLUL, GNA11, GSDME, GSTA2, HAAO, HAPLN2, HCN3, HS1BP3, HTR1D, INSIG2, JADE2, JDP2, KCNH6, KHK, KIF7, LARS2, LCORL, LDHA, LGMN, LIF, LPCAT2, LRRC75A, MEP1B, MIGA1, MME, MOGAT2, MRO, MS4A8, MUC17, MYC, MYOM3, NAALADL1, NHERF1, NSMF, NUCKS1, OGDH, OIT3, OSGIN1, OSR2, PAQR3, PC, PDLIM2, PDZD7, PEPD, PHLPP2, PHYHIPL, PLA2G12B, PLB1, PMP22, PPARA, PPP1R12B, PRKAR1A, PRODH, PTPRK, RAB11FIP3, REEP3, REEP6, RHOU, RILPL1, RNF130, RNF141, RRAS2, RTN4, SATB1, SCNN1D, SEMA4C, SERPINA1, SESN3, SHLD2, SLC15A1, SLC23A1, SLC2A5, SLC36A1, SLC41A2, SLC46A3, SLC5A11, SLC5A12, SLC5A4, SLC66A3, SLC6A19, SLC6A20, SLC7A7, SLCO3A1, SMAD7, SMAD9, SMC3, SMCO4, SMIM24, SOAT2, SSBP4, STXBP4, SULT1C2, SULT1C3, TCN2, TDRD12, TIAM2, TKFC, TMED4, TMEM117, TMEM150B, TMIGD1, TNFSF15, TULP4, URGCP, VSIR, WLS, XPNPEP2, ZC3H6, ZDHHC6, ZNF175, ZNF366, ZNF487, ZNF618, ZNF70, ZNF701
Column: mmc1.xlsx-Supplementary_Table_7-Unnamed_1
Caption: Supplementary Tables 1-16, 18-20, and 22-24

Genes (69): ACE, ACE2, ACY1, ADGRG7, ASAH2, BEND7, CA3, CASZ1, CD82, CHST5, CLIC5, COBL, CYBA, CYP2C18, CYP2C19, CYP2C9, CYP3A4, ESPN, EXOC3L4, FBP1, GATM, GNA11, HAAO, HEBP1, HEPH, HNF1A, ITPKA, KLC4, LRRC75A, MAFG, MAOB, MIA2, MLXIPL, MYO1A, NAB2, NDST1, NHERF1, OIT3, P2RX4, P2RY4, PCK2, PCSK5, PLB1, PLEKHA7, PTGR1, PTPDC1, PTPN3, RAB29, RALGPS1, REG4, RHOU, RPS6KA1, SAR1B, SLC15A1, SLC30A4, SLC39A5, SLC3A1, SLC6A6, SLC7A7, SMPD3, SMPDL3A, SPINT1, SUSD2, SYCP3, TMEM176A, TRAF4, WSCD1, ZHX3, ZNF512B
Column: mmc1.xlsx-Supplementary_Table_7-Unnamed_3
Caption: Supplementary Tables 1-16, 18-20, and 22-24

Genes (150): A1CF, ACBD5, ACE, ACE2, ACOT11, ACSS1, ADGRG7, AKAP19, AKR7L, ALS2, ARHGEF16, ARID3A, ASAH2, ATOX1, B4GALT4, BCAR1, BEND7, BTNL3, C1orf21, C8G, CA3, CAMSAP3, CASZ1, CD82, CGREF1, CHMP1A, CHN2, CHPT1, CHRNA7, CHST5, CLCN5, CLRN3, CMIP, COBL, CRADD, CSAD, CYBA, CYP2C18, CYP2C19, CYP2C9, CYP3A4, DDX10, DNAJB7, DOK4, DYNC2I1, ENPP3, ENTPD6, ESRRG, EXOC3L4, FADS6, FAM110C, FAM151A, FAT2, FBP1, FRMD3, GATA6, GLRX, GLYCTK, GNA11, GOLM1, GUCA2B, GULP1, HEBP1, HNF4A, INAVA, ISX, ITPKA, JDP2, KLC4, KLHL32, LRCOL1, LRRC75A, MAFG, MAOB, MARVELD3, MIA2, MLXIPL, MMEL1, MS4A8, MUC17, MYO1A, NAB2, NCKAP5, NDOR1, NDST1, NECAB3, NHERF1, NSMF, NUCKS1, OXER1, P2RY4, P4HA2, PAQR7, PBDC1, PDLIM4, PDZK1, PGPEP1, PLB1, PLEKHA7, PLEKHS1, PRCP, PRR15L, PRSS51, PTGR1, PTPDC1, PTPN3, QTGAL, RAB29, RALGPS1, RASA4, RASA4B, RBM3, REG4, RGS11, RNASET2, RNF207, RNF5, RPS6KA1, SCARB2, SEC16B, SERPINA1, SF3B4, SLC15A1, SLC15A2, SLC26A1, SLC30A4, SLC36A1, SLC39A4, SLC3A1, SLC5A9, SLC6A6, SMPD3, SMPDL3A, SOX6, SPINK4, SPINT1, SUSD2, SYCP3, TCN2, TLDC2, TMEM117, TMEM150B, TMEM176A, TMEM176B, TNIK, TRAF4, TRMT61B, WSCD1, WWC1, ZNF512B
Column: mmc1.xlsx-Supplementary_Table_7-Unnamed_4
Caption: Supplementary Tables 1-16, 18-20, and 22-24

Genes (94): AADAC, ABCG8, ACE2, ADGRA3, ADGRG7, ALDOB, APOA4, ARHGAP44, ARHGEF40, ATP5MC1, C11orf24, CA13, CAMK1D, CFTR, CLMN, CNDP2, DAPK2, DCBLD2, DGAT1, DPEP1, EHF, ENTPD7, ESRP1, ESRP2, EXOC3L4, EXPH5, FAT4, FBP1, GATM, GCNT4, GK, GLRX, GNPTAB, GPD1, GPRIN1, HKDC1, HNF4G, IL32, KHK, KSR2, LPGAT1, LRRC75A, MAF, MALRD1, MAN1A1, MB21D2, MEP1B, MFSD2A, MGAM, MON1A, MTTP, MYO1A, NAALADL1, NEDD4L, NEO1, NRARP, PAQR3, PCDH19, PLIN3, PMP22, PPP1R1B, PROM2, PTPRH, PWWP2B, RBP2, REPS2, RFK, SACK1H, SAMD8, SAT2, SEC23A, SELENOI, SEMA6D, SERPINA1, SH3D19, SLC17A8, SLC23A1, SLC25A15, SLC35B1, SLC3A1, SLC46A3, SLC5A1, SLC6A4, SMIM24, SNRPG, SUSD6, TEK, TFPI, TICAM1, TKFC, TM4SF20, TMEM41A, WLS, ZBTB10
Column: mmc1.xlsx-Supplementary_Table_7-Unnamed_6
Caption: Supplementary Tables 1-16, 18-20, and 22-24

Genes (179): AADAC, ABCG5, ABCG8, ACE2, ACSL5, ACY3, ADAMTSL1, ADGRG4, ADGRG6, ADGRG7, ALDOB, ANPEP, ARHGAP44, ARHGEF40, ARSD, ASAP1, ASAP3, AXIN2, BEND7, BICD2, C11orf24, CA13, CACNB3, CAMK1D, CBR1, CCL25, CDC42EP3, CDHR2, CDR2L, CDRT4, CFTR, CLDN2, CLMN, CNDP2, CPO, CRB2, CYBRD1, DAPK2, DCBLD2, DGKH, DHDDS, DHDH, DPEP1, EPHA10, ERMP1, ESRP2, EXOC3L4, FABP6, FAM3B, FBN2, FBP1, FLVCR1, FLVCR2, FMO1, G6PC1, GAB1, GATA5, GATM, GCHFR, GCNT4, GK, GLS, GLYCTK, GPD1, GPHRA, GPRIN1, GRAMD2A, GSTA1, GSTA2, HKDC1, HNF4G, HTR4, HUNK, IDNK, IFRD1, IGSF23, IL32, IPMK, KDM8, KHK, KLF4, LEAP2, LPGAT1, LRRC75A, LY75, MAN1A1, MAP2K6, MARCKSL1, MB21D2, MEP1B, MFSD2A, MGAM, MGAM2, MLXIP, MRO, MS4A10, MTTP, MUC20, MYO5C, MYRFL, NDRG2, NEDD4L, NEO1, NRARP, NTS, NXPE1, OSBPL8, PAQR3, PCDH19, PDIA2, PKP2, PLEKHA6, PLEKHS1, PLIN3, PM20D2, PMP22, PPP1R1B, PRDM11, PROM2, PRPS2, PSME2, PTGR1, PWWP2B, RAB15, RBP2, RECK, RELB, REPS2, RETNLB, RMDN3, SACK1E, SALL1, SAMD8, SAT2, SCIN, SEC16B, SEC23A, SEC24A, SELENOI, SEMA6D, SERPINA1, SLC17A8, SLC23A1, SLC25A15, SLC2A2, SLC2A5, SLC34A2, SLC35B1, SLC3A1, SLC5A1, SLC6A20, SLC7A7, SLC7A9, SMLR1, SOX9, SPATA18, STARD4, STOM, SULT1E1, SYNPO, TAPBPL, TEX9, TKFC, TM4SF20, TM4SF4, TM6SF2, TMC5, TMEM41A, TMEM92, TMPRSS15, TNFRSF12A, TPPP, UBA7, UNC5CL, XKR9, ZBTB10, ZNF546, ZNF703, ZNF704
Column: mmc1.xlsx-Supplementary_Table_7-Unnamed_7
Caption: Supplementary Tables 1-16, 18-20, and 22-24

Genes (109): ABCC2, ACE2, ACOT7, ACSL5, ACY3, ADGRG6, ADGRG7, AGR2, ALDH3B1, ANKRD40CL, ANPEP, APOL1, APOL6, ARAP2, ARFGAP3, ARHGEF17, ATAD3A, B2M, BNIP3, BNIP3L, C3orf85, CA13, CCDC28A, CCDC68, CDHR2, CDHR5, CYP3A5, DAPK2, DGAT1, DOCK10, DTX3L, EEIG1, EGLN3, EIF4G1, ENTPD7, EPB41L1, ERO1A, ESRP1, F11R, FLVCR2, GBP2, GDA, GOT2, GTPBP2, HID1, HLA-B, HTR4, IFIT2, IFIT3, INSIG1, ISG15, KIF26A, KLHL24, KRT20, LRRC66, LTBP4, MAPK6, MARVELD3, MDK, MEP1B, MGAM2, MSRA, MTCL2, MTMR11, MX1, NHERF1, NR1I2, OGDH, P4HA1, PARP14, PBLD, PCSK5, PDZRN3, PELI2, PKD1, PLAAT4, PLCB3, PLS1, PRSS8, PSMB8, RAB40B, RND3, SCPEP1, SDCBP, SEC23A, SECTM1, SEMA6D, SERPINA1, SLC31A1, SLC46A3, SLC5A1, SLC6A8, SLC7A7, SMLR1, SMPD3, SOCS6, STARD4, SUSD6, TKFC, TMEM140, TMEM37, TMEM45B, TNFRSF1A, TOMM40, TST, UBE2D1, UNC13B, XDH, XRN1
Column: mmc1.xlsx-Supplementary_Table_7-Unnamed_9
Caption: Supplementary Tables 1-16, 18-20, and 22-24

Genes (167): ABHD12, ACE2, ACHE, ACY3, ADAMTSL5, ADGRG7, AGPAT1, AIP, AKR1B10, ALDH3B1, ANKRD40CL, ANO10, ANPEP, APOL6, ARAP2, ARFGAP3, ARL4A, B2M, BCORL1, BNIP3, BNIP3L, BTD, C5orf15, CA13, CACNA1F, CASP8, CCDC28A, CCDC68, CD320, CDHR2, CDHR5, CFAP410, CFB, CLIC5, CNDP2, CRADD, CYP3A5, DENND5B, DGKA, EARS2, EEF1AKMT3, EEIG1, EFR3A, ELOVL7, EPSTI1, ERBIN, FAH, FAXDC2, FGL2, FLVCR2, FSCN2, GABRE, GBP1, GBP2, GDA, GLIS3, GNAO1, GRAMD1B, GRAMD2B, GSDMB, HBP1, HID1, IFI27, IFI35, IFIT2, IFIT3, IFIT5, IFNAR2, IGSF23, IL15, IMPA1, INPP5J, INTS6L, IRF7, ISG15, ITM2B, KCNC4, KIF26A, KRT20, LRRC66, MAF, MDK, MEGF8, MGAM2, MSRA, MTCL2, MX1, MYLIP, MYO15B, NABP1, NDRG4, NFIC, NOMO1, NPR2, NR1I2, OAS2, P4HA1, P4HA2, PARP14, PCDHGB6, PCSK5, PELI2, PFKFB4, PGAM5, PHF11, PKD1, PLA2G2A, PLAAT4, PLCB3, PLEKHS1, PLS1, POFUT4, PPIF, PRDM11, PRELID2, PSD, QRICH2, RARG, REG1B, RNF213, SAT1, SAT2, SCIN, SEC16B, SEC23A, SECTM1, SEMA6D, SERPINA1, SGK1, SGPP1, SHFL, SLC25A5, SLC2A13, SLC2A4RG, SLC2A5, SLC31A1, SLC40A1, SLC46A3, SLC6A8, SLC7A7, SLC9A5, SMLR1, SNX21, SOX12, STARD4, STK17A, SULT1A2, TBC1D4, TBCC, TCTN1, TIAM1, TKFC, TMEM140, TMEM92, TNFRSF1A, TOMM40, TPMT, TRANK1, TRIM21, TRIM5, TRMT61A, UBE2D1, UNC5CL, UTP20, WDR24, XDH, ZNF423
Column: mmc1.xlsx-Supplementary_Table_7-Unnamed_10
Caption: Supplementary Tables 1-16, 18-20, and 22-24

Genes (138): ABCA8, ABCC2, ABHD2, ACE2, ACKR4, ACSF2, ACSL5, ACY3, ADGRG6, AGFG2, AKR7A3, ANK3, ANPEP, ANXA4, APOA4, APOB, ARFGAP3, ARHGAP44, ASAP3, ATP1B1, BAIAP2L1, BPHL, CAMK1D, CASP10, CCDC68, CDH1, CFB, CLDN12, CNDP2, CNTN4, CYP2C18, CYP2C19, CYP2C9, CYP2J2, CYP3A4, DGAT1, DPEP1, EDIL3, ENPEP, EPCAM, ERRFI1, EXOC6B, F3, FBP1, FBXO25, FHL2, GABRE, GALE, GBP2, GCHFR, GCNT3, GDA, GJA1, GLRX, GOLM1, GRAMD1B, GRN, HDAC7, HDGFL3, HK2, HNF4G, IFIT3, IKZF2, IL7, IP6K2, ISG15, ISG20, ITGA6, ITGAV, LDHA, LPGAT1, LRRC1, LRRC66, MCL1, MEP1B, MMP25, MOCOS, MOGAT3, MS4A8, MTTP, MUC13, MYO1F, MYO7B, NAALADL1, NR1H4, NUCB2, NXF3, OAT, PARP14, PARP9, PDLIM3, PHLDA1, PLEKHS1, PLK2, PLLP, PLS1, PML, PSMB9, PTGR1, PTPRH, RASSF6, RNF213, SAMD9L, SBNO2, SDCBP2, SEC16B, SEC24D, SERPINB6, SESTD1, SGMS1, SGMS2, SHMT1, SKIL, SLC2A13, SLC37A1, SLC3A1, SLC46A3, SLC5A1, SLC5A12, SLC6A4, SOCS3, SPATA31E1, STK3, SULT1C2, SUSD2, TAPBP, TKFC, TM6SF2, TMC5, TMEM45B, TMEM92, TNIK, TOR1AIP2, TRIM15, TRPA1, VIPR1, WARS1, XDH
Column: mmc1.xlsx-Supplementary_Table_7-Unnamed_12
Caption: Supplementary Tables 1-16, 18-20, and 22-24

Genes (254): ABCC2, ABCD1, ABCG2, ABHD2, ABHD6, ACBD4, ACE, ACE2, ACSL5, ACY3, ADAMTSL1, ADGRG3, AGMAT, AHR, AKIRIN2, AKR1C3, AKR7A3, AKR7L, ALDH1A1, ALDH2, ANK3, ANPEP, ANXA4, AP1S3, APOA1, APOA4, ARFGAP3, ARHGAP26, ARL5B, ARSB, ASB13, ATP1B1, BCL3, BIRC3, BPHL, CA13, CALM3, CAMK1D, CASP10, CASP5, CBR1, CCDC68, CCL25, CELSR1, CEMIP, CLIC5, CNDP2, CNPY3, CRYL1, CRYZ, CXCL16, CYB5A, CYB5R5, CYBC1, CYP2C18, CYP2C19, CYP2C9, CYP2D6, CYP3A4, DCAKD, DCBLD2, DGAT1, DHDH, DNAJC3, DPEP1, DSG2, DUOX1, DUSP5, DUSP6, EDIL3, EGFL7, EHD1, ELOVL7, ENPEP, ENTPD7, EPCAM, EPHA1, EPHA4, ERICH4, ERRFI1, ETV7, EXOC6B, F2RL2, F3, FABP6, FAM110A, FBP1, FBXO25, FHL2, FUOM, FUT2, FZD1, GABRE, GATA5, GBA3, GCHFR, GDA, GFOD1, GLIPR2, GLRX, GMDS, GPRIN1, GRAMD1B, GREB1, HDGFL3, HELZ2, HGD, HK2, HKDC1, HNF4G, HOXB8, IFIT5, IL7, IMPA1, INPP4B, IP6K2, IRF7, ISG15, KALRN, KCNJ13, KIFAP3, LATS2, LPGAT1, LRRC66, LUZP1, MALRD1, MB21D2, MCFD2, MGAM, MGAM2, MKS1, MLXIPL, MMP25, MOCOS, MOGAT3, MTHFR, MTTP, MUC13, MUC17, MYRFL, NEDD4, NPNT, NR1H4, OAT, OCIAD2, OSGIN1, PAPPA, PARP14, PARP9, PBX3, PC, PDK3, PFKFB3, PFKFB4, PHETA1, PHLDA1, PIM3, PIP5K1B, PLA2G4A, PLCB3, PLEKHS1, PLK2, PLS1, PML, PPP1R14D, PPP4R1, PPP6R1, PRRG4, PTGR1, PTGS2, PTPRH, QNG1, RAC1, RASGEF1B, RBP2, REEP6, RHOG, RIMKLB, RNF213, RNF24, SAMD8, SAMD9L, SAT2, SBNO2, SEC16B, SEC31B, SEMA6C, SERPINB5, SERPINB6, SERTAD1, SESTD1, SFRP5, SGMS1, SGMS2, SHFL, SKIL, SLC2A1, SLC2A13, SLC2A2, SLC31A1, SLC35B4, SLC35C1, SLC37A1, SLC37A4, SLC39A8, SLC3A1, SLC46A3, SLC51A, SLC52A1, SLC5A1, SLC5A12, SLC5A9, SLC6A20, SLC6A4, SLC7A9, SMIM24, SOCS1, SPART, SRD5A1, SSX2IP, STAT3, STK3, STXBP6, SULT1C2, SULT2A1, SUSD2, TAP2, TAPBP, TBC1D4, TBL1X, TCIRG1, TIPARP, TKFC, TM6SF2, TMC5, TMEM45B, TMEM92, TMPRSS15, TNIK, TOP6BL, TOR1AIP2, TPPP, TRAFD1, TRIM15, TRPA1, TYMP, UNC5CL, VEGFA, XDH, ZBTB10, ZNF577, ZNF608, ZNF649, ZSWIM4
Column: mmc1.xlsx-Supplementary_Table_7-Unnamed_13
Caption: Supplementary Tables 1-16, 18-20, and 22-24

Genes (190): ABHD17C, ABHD2, ACTR3C, ADGRA2, AKT3, APBB1, ARF4, ARFGAP3, ARFGEF3, ARHGAP42, ARHGDIA, ARNT2, ASAP2, ASL, ATP10B, ATP1B3, B3GNT3, BACE2, BAIAP2L1, BCL10, BTBD3, CANT1, CAPN2, CAPN5, CASP10, CASP5, CASP7, CATSPERB, CCDC149, CCDC68, CDCP1, CDH17, CEP170B, CERS4, CHMP2B, CHMP5, CHP1, CKAP4, CLDN12, CLDN4, CLDN7, CLMN, CLTB, CMPK1, CREB3L1, CTNND1, CTTN, CTTNBP2NL, CYCS, CYSTM1, DAB1, DAB2IP, DGKH, DNAJB11, DSG2, DSP, EGLN1, EHF, ELF3, EML1, EPB41L4B, EPHA2, ERLIN1, ERRFI1, ESRP1, ETNK1, EVL, F2RL1, FARSB, FNIP2, FUT3, GALE, GALNT5, GALNT7, GCNT3, GFPT1, GFUS, GNAQ, GOLM1, GPC4, GPRC5A, GPX2, GSKIP, HEPH, HK2, HMCN2, IFITM1, INF2, IQGAP2, IQGAP3, IRF5, JADE2, JOSD1, JUP, KDELR1, KDELR2, KIF13B, KLF4, KLHL25, KRT18, LCT, LGALS3, LGR4, LIMA1, LIMD2, LRIG3, LRP10, LRRC1, LRRC8A, LTBP2, MAGI3, MAP2K3, MARK2, MARVELD3, MICAL2, MIDN, MINK1, MLEC, MLPH, MME, MRPL3, MTUS1, MUC4, MYO10, MYO5C, NAV2, NBEAL1, NDC1, NT5C3A, PAFAH2, PDLIM5, PFKFB2, PGM3, PIP5K1B, PKD2, PKP3, PLA2G4F, PLEC, PLOD2, PLSCR4, PREP, PRR15, PRUNE2, PTP4A1, PXN, RAB15, RAPH1, RASGRP2, RASSF6, RHPN2, RIOK3, S100A6, SACK1H, SCOC, SCP2, SEC23A, SEMA4B, SESN3, SH3RF1, SH3RF2, SHROOM3, SIPA1L2, SLC35A3, SLC35C1, SLC37A1, SLC44A4, SLC9A1, SLC9A3, SOX9, SPATS2L, ST14, SYNDIG1, TACC2, TC2N, TCF7L2, TJP3, TMEM127, TMPRSS2, TNFRSF21, TPD52, TPMT, TSPO, TXNRD1, WASL, WDR77, ZAP70, ZDHHC14, ZFPM1, ZFTA, ZNF304
Column: mmc1.xlsx-Supplementary_Table_13-Supplmentary_Table_13
Caption: Supplementary Tables 1-16, 18-20, and 22-24

Genes (320): ABCC3, ABHD17C, ABLIM2, ACTR3C, ACVR1B, ADGRG5, AKAP1, ANO6, ANXA4, APBB1, APP, ARFGEF3, ARHGAP42, ARHGDIA, ARL4A, ARNT2, ASAP2, ASL, ASS1, ATOSB, ATP10A, ATP10B, ATP1B3, ATP2B1, B3GNT3, B3GNT6, B4GALT5, BACE2, BAIAP2L1, BCL10, BMP2, BTBD3, CACNB3, CAMK4, CANT1, CAPN2, CAPN5, CASP10, CASP7, CATSPERB, CCDC125, CCDC149, CCNYL1, CD1D, CDC42EP5, CDCP1, CERS4, CHMP2B, CHMP5, CHP1, CLDN12, CLDN4, CLDN7, CLMN, CLTB, CMAS, CMPK1, CMTM3, CNKSR1, CPNE1, CREB3L1, CTNND1, CTTN, CTTNBP2NL, CYB561, CYCS, CYSTM1, DAB2IP, DENND2B, DGKH, DSC2, DSG2, DTX1, DTX2, DTX3L, DTX4, EBF1, ECM2, EGFR, EGLN1, ELF3, EMB, ENPP4, EPAS1, EPHA2, ERLIN1, ESPNL, ESRP1, ETNK1, EVL, F11R, F2RL1, FAM135A, FAM174B, FAM177A1, FAM8A1, FARSB, FBXW8, FCHSD1, FHIP1A, FMN1, FNIP2, FURIN, FUT2, FUT3, GALNT14, GALNT5, GALNT7, GCNT3, GDE1, GFPT1, GFUS, GNAQ, GOLM1, GOLPH3L, GPA33, GPC4, GPD2, GPHN, GPI, GPRC5A, GPX2, GRAMD4, GRB10, GRHL2, GSKIP, HELZ2, HEPH, HK2, HSPA1B, HTATIP2, ICA1, ID1, IMPA1, INF2, IQGAP2, IRF5, IRF6, ITM2C, ITPKB, ITPRID2, JADE2, JAG1, JOSD1, JPT1, JUP, KDELR1, KIAA1217, KIF13B, KIF16B, KIF21A, KLF4, KLF5, KLF7, KLHL25, KRI1, KSR1, LDLR, LDLRAD4, LGR4, LIMA1, LLGL1, LNX2, LONRF1, LPCAT4, LRP10, LRRC1, LRRC18, LRRC8A, LTBP3, LXN, MAP1LC3B, MAP2K3, MARK2, MET, MID2, MIDN, MINK1, MLX, MME, MROH6, MTF1, MTHFR, MTUS1, MUC13, MUC4, MYO10, MYO1C, MYO1E, MYO5C, NAALADL2, NAV2, NBEAL1, NEBL, NEO1, NFATC2, NT5C3A, NUDT12, OAS1, OAT, OPLAH, OSTC, OXR1, PAFAH2, PAQR8, PARD3, PCDH1, PDE11A, PDE3A, PDLIM5, PDZK1IP1, PFKFB2, PGM3, PHC1, PID1, PIP5K1B, PKD2, PKP3, PLA2G4F, PLAC8, PLCE1, PLEC, PLSCR4, PON2, PPP3CC, PREP, PRKCH, PROM1, PROS1, PRSS12, PRUNE2, PTP4A1, PXN, RAB15, RAB1B, RARRES1, RASSF6, RFK, RGS9, RHPN2, RIOK3, RND3, RNF11, S100A11, S100A6, SACK1B, SACK1H, SAMD12, SANBR, SCAMP4, SCML4, SCOC, SCP2, SEMA4B, SEPTIN10, SH3RF1, SH3RF2, SHROOM3, SIAE, SIPA1L2, SLC18B1, SLC35C1, SLC35D2, SLC37A1, SLC44A4, SLC9A1, SLC9A3, SNX4, SORT1, SOX9, SP2, SPATS2L, SPPL2A, SPRED2, SST, STEAP2, STX3, STXBP6, SV2B, SYNM, TC2N, TCF7, TCF7L2, TENM1, TFEC, TJP3, TLE1, TMC6, TMED7, TMEM263, TMPRSS2, TMX4, TNFRSF21, TP53I3, TPK1, TPMT, TPRN, TRIM16, TRIM31, TSPAN8, TSPO, TSPOAP1, TSR1, TTC39B, UNC13B, USB1, USP43, VPS26A, WASL, XK, ZBTB7A, ZC3H12C, ZDHHC14, ZFTA, ZMIZ1, ZNF304, ZNF549, ZNF568, ZNF749, ZXDA
Column: mmc1.xlsx-Supplementary_Table_13-Unnamed_1
Caption: Supplementary Tables 1-16, 18-20, and 22-24

Genes (169): ABHD3, ABTB2, ACHE, ADAM9, ADCY6, ANXA2, ARHGEF16, ASS1, ATP1B1, ATP1B3, B3GNT5, BCAS1, BCL10, BICDL2, C1orf116, C4orf33, CAPN5, CASP10, CASP7, CC2D2A, CDKN1A, CDX2, CEACAM1, CEACAM5, CEBPG, CGN, CHMP2B, CLCN5, CLDN12, CLDN4, CMBL, COLEC12, CORO2A, CREB3L1, CTNND1, DAPK2, DCN, DECR1, DSC2, DUOX1, DUOXA2, DYRK2, EPHA2, EPS8L2, ERO1A, ERRFI1, EZR, F11R, FAM107B, FAM135A, FBLIM1, FHL2, FOSL2, FOXA3, GALNT5, GALNT7, GCNT3, GNA11, GPRASP1, GRAMD2A, HOOK2, HPSE, IFIT1, IFIT2, IL22RA1, INAVA, INPP1, ITPRID2, IVNS1ABP, JOSD1, JPT1, JUNB, KCNK1, KIAA1671, KRT20, LAMB3, LAMC2, LCN2, LHFPL2, LIPH, LLGL2, LMO7, LRRTM2, LSR, LSS, MAGEH1, MAL2, MAPK6, MAST2, MATCAP1, MCL1, MDK, METRNL, MFSD2A, MGLL, MISP, MLPH, MST1R, MUC13, MXD1, MYB, MYL12B, MYO15B, MYO1E, NOSTRIN, NR2F6, NT5C3A, PAFAH2, PARD6B, PARP8, PARP9, PDP1, PERP, PLAAT4, PLAC8, PLEKHA7, PLEKHG6, POMP, PPP1R14D, PPP1R16A, PRRT2, PRSS8, PTGFR, PTK6, RAB5B, RAPGEFL1, RAPH1, RBMS1, REEP3, RIC3, RIOK3, RNF19B, RRAGC, SACK1E, SAMD9, SAMD9L, SDCBP, SECTM1, SERPINB1, SLC2A1, SLC44A4, SLC5A1, SMIM5, SOWAHC, SPATS2L, SPINT2, SPIRE2, ST14, STAT3, TDRD7, TENT5A, TJP3, TMC5, TMEM127, TMEM54, TMEM63A, TMPRSS2, TOP1, TP53I3, TPMT, TPRN, TRANK1, TSPAN1, TSPAN3, TST, XDH, ZBTB7B, ZMAT1, ZNF594
Column: mmc1.xlsx-Supplementary_Table_13-Unnamed_4
Caption: Supplementary Tables 1-16, 18-20, and 22-24

Genes (290): ABCA3, ABCB4, ABHD3, ABHD6, ABI3BP, ABTB2, ACHE, ACY3, ADAM20, ADAM9, ADTRP, AKIRIN2, ALAS1, ANXA2, AP3S1, ARF3, ARHGEF16, ARHGEF18, ARHGEF5, ARL5B, ARL6IP5, ASL, ASS1, ATG4D, ATP1B1, ATP1B3, ATP6V0D1, B3GALT4, B3GNT5, B3GNT6, BAIAP2L1, BCAS1, BCL10, BDKRB2, BICDL2, BNIP5, BZW1, C1QTNF3, C1orf116, C2orf72, C4orf33, CA5B, CAPS, CARD10, CASP1, CASP10, CASP5, CASP7, CBLC, CCDC125, CD59, CDCA7L, CDKN1A, CDX2, CEACAM1, CEACAM6, CEBPG, CGN, CHMP1A, CHMP2B, CLDN12, CLDN4, CLTB, CNDP2, CORO2A, CREB3L1, CTDSP2, DAPK2, DDX60, DHDDS, DUOX1, DUOXA2, DUSP5, DYRK2, EHD4, ELF3, ELL2, ELOVL7, ENPP4, ENTPD1, EPHA10, ERRFI1, ESPN, EZR, F11R, F8, FAM135A, FBLIM1, FGD6, FHL2, FLNB, FOSL2, FOXA3, FRK, FUT3, GALNT7, GBP3, GCNT3, GGT6, GLIS3, GNA11, GNA13, GNA14, GOLGA8A, GPD2, GPR153, GPRC5C, GPT, GRAMD2A, GRAMD4, GSKIP, HDHD3, HERC6, HIGD1A, HMCN2, HOOK2, HPSE, HSD17B8, ICA1, IFFO2, IFIT1, IFIT2, IFNLR1, IL22RA1, INPP1, INTS6L, IRS2, ISLR, ITGB6, ITLN1, ITPRID2, IVNS1ABP, JPT1, KAZALD1, KCNK1, KCTD9, KIF16B, KL, KRT20, LAMA3, LAMC2, LDHA, LDHAL6B, LHFPL2, LLGL2, LRRFIP1, LRRTM2, LSR, MAL2, MAP1LC3B, MAPK6, MARVELD3, MAST2, MDK, ME1, MEAK7, MET, METRNL, MFSD2A, MID2, MISP, MLPH, MMP11, MOGAT3, MPZL3, MUC13, MXD1, MYH14, MYL12B, MYO15B, MYO1E, NEDD9, NFKBIZ, NIN, NLGN4Y, NOSTRIN, NOXA1, NR2F6, NREP, NT5C3A, OAS1, OSBPL7, P4HA1, P4HA2, PARD6B, PARP12, PDP1, PERP, PFKP, PLA2G2A, PLAC8, PLEKHA6, PLEKHA7, PLPP2, PLSCR1, PNP, PPP1R14D, PPP1R16A, PPP2CB, PRRT2, PRSS12, PRSS8, PTGFR, PTK6, PWWP2B, RAB25, RAPGEFL1, RAPH1, RDH10, RECQL5, REEP3, RFK, RHPN2, RILP, RIPK3, RIPK4, RND3, RNF145, RRAGC, S100A16, S100A6, SACK1E, SAMD9, SAMD9L, SDCBP, SECTM1, SERPINB1, SGMS2, SH3BP1, SH3KBP1, SLC16A7, SLC37A1, SLC44A4, SMIM5, SOWAHC, SPACA4, SPATA2L, SPATS2L, SPDEF, SPINT2, SPIRE2, SPRY2, SPSB1, ST14, STAT3, STS, TBC1D4, TDRD7, TENM1, TENT5A, TFAP4, TMC5, TMC6, TMEM125, TMEM127, TMEM54, TMEM92, TMPRSS2, TMSB4X, TNFRSF1A, TNK1, TOP1, TP53I3, TPMT, TPRN, TRANK1, TRAPPC14, TRIM31, TSPAN1, TSPAN3, TST, TTC39B, TTN, TUBA1C, UNC5CL, UPP1, USP38, VNN1, WBP1, XDH, ZBTB7B, ZFP1, ZFP82, ZFTA, ZMAT1, ZNF540, ZNF594, ZNF660, ZNF764, ZNFX1
Column: mmc1.xlsx-Supplementary_Table_13-Unnamed_5
Caption: Supplementary Tables 1-16, 18-20, and 22-24

Genes (109): ADCY6, AKAP19, ANK2, ATP11A, B3GNT2, B4GALNT3, BAIAP2L1, BAK1, BCAS1, BCL10, C3orf52, CAPN5, CDKN2B, CDR2L, CHMP5, CLDN4, CMAS, COL7A1, CRB3, DHX32, DOCK11, DOK4, DSC2, EFNB2, ENDOD1, ENTPD8, EPHA2, EPS8, ESRP1, ESRP2, F11R, FAM110C, FXYD3, FYN, FZD5, GCNT3, GPD2, GPRC5A, GSKIP, HIGD1A, HK2, HPGD, JAG1, JPT1, KIAA1217, KIAA1671, KLF4, KRT20, KRT8, KSR2, LGALS3, LGALS4, LIPH, MAFF, MARK2, MARVELD3, MICAL2, MPZL2, MYL12B, NEDD4L, NFATC2, NHSL3, NR4A3, PIP5K1B, PLEKHG6, PLS1, PMP22, PRDX6, PRELID3B, PRR15, PTPRF, RAPGEFL1, RHOC, RIOK3, RNF152, S100A14, S100A16, SCNN1A, SDCBP2, SGK2, SLC25A23, SLC26A3, SLC26A6, SLC27A4, SLC49A4, SLC4A4, SLC9A1, SPECC1L, SPINT1, SPINT2, SPTB, ST3GAL4, STYK1, SYTL2, SYTL4, TACC2, TCF7L2, TMEM238L, TMEM252, TMEM63B, TMPRSS2, TPMT, TRIM36, TRPM6, TSPAN3, UGP2, USP54, WASL, ZBTB10
Column: mmc1.xlsx-Supplementary_Table_13-Unnamed_8
Caption: Supplementary Tables 1-16, 18-20, and 22-24

Genes (218): ABTB3, ACTN4, ADCY6, ADGRF5, ANO5, ANXA2R, ARHGAP32, ARHGEF18, ARHGEF38, ATP11A, AUTS2, B3GNT2, BAIAP2L1, BAK1, BCAS1, BCL10, BCL2L11, BMP1, BMP2, BPNT1, C11orf21, C3orf52, C6orf136, C8orf33, CALCOCO2, CAPN5, CAPN9, CCNYL1, CDCP1, CDHR1, CDR2L, CFI, CHSY1, CLDN3, CLDN7, CLTB, CMAS, COL17A1, CPNE8, CRACR2A, CTSA, CYCS, CYSTM1, DAB2IP, DBN1, DHX32, DOK4, DUSP7, EFNB2, EHD4, ELF3, ENDOD1, ENTPD8, EPHA2, ESRP1, ESRP2, ESRRA, F11R, FABP1, FAM216A, FDX1, FHIP1A, FXYD3, FYN, FZD5, GBA1, GCNT3, GOLGA8B, GPA33, GPD2, GPRC5A, GPRC5C, GSKIP, H2AJ, HIGD1A, HPGD, IFITM1, IGSF3, IL18, IP6K2, IRF6, ITPRID2, JAG1, JPT1, KCNK1, KCNQ3, KCTD9, KIAA1217, KIFC3, KLF4, KLF6, KRCC1, KRT18, KRT19, KRT20, KRT8, LAMA3, LGALS3, LHFPL2, LIG4, LIPH, LITAF, LONRF3, LTK, MAFF, MAMDC4, MANSC1, MAPK3, MBD6, MCOLN2, MICAL2, MINDY1, MLLT3, MPZL2, MROH6, MTMR11, MYBL1, MYL12B, MYO1D, MYO1E, NEDD4L, NEO1, NET1, NTN4, OAS1, PACSIN2, PCSK6, PDE3A, PEX26, PGCKA1, PIP5K1B, PLCD1, PLEKHG3, PLS1, PLXNA2, PPIC, PPP1R9A, PRDX6, PRELID3B, PRPS1, PRR15, PTK6, PTPRF, PXDC1, RAB11FIP1, RAB27A, RAP1GAP2, RAPGEFL1, RASA4B, RASEF, RAVER2, RETREG1, RHOC, RIPOR3, RNF152, RORC, S100A14, SACK1F, SCNN1A, SDCBP2, SELENOM, SEMA3C, SGK2, SGPP2, SH3RF2, SHROOM3, SLC17A5, SLC20A2, SLC25A5, SLC26A3, SLC26A6, SLC35D1, SLC44A4, SLC49A4, SLC4A4, SLC6A7, SLC9A1, SLFN5, SMPD1, SNX30, SOWAHB, SPECC1L, SPINT1, SPINT2, SPTB, STOM, STYK1, SYT7, SYTL4, TACC2, TCF7L2, TINAGL1, TMC4, TMEM238L, TMEM63B, TMEM71, TMEM94, TMPRSS2, TMPRSS4, TNFRSF21, TPM1, TPMT, TRIB1, TRIM31, TRIM36, TRPM6, TSC22D1, TSPAN6, TTC22, TTC39C, TXNRD1, USP53, USP54, WASL, WNK4, ZBTB12, ZFTA, ZNF362
Column: mmc1.xlsx-Supplementary_Table_13-Unnamed_9
Caption: Supplementary Tables 1-16, 18-20, and 22-24

Genes (213): ABHD2, ADAM9, AGR2, ALAS1, ANLN, ANXA2, ANXA4, AP2B1, APOL6, ARF4, ARFGEF3, ARHGEF16, ARHGEF38, ASL, ATP10B, ATP1B1, B3GNT3, B3GNT6, BAIAP2L1, BAK1, BCAS1, BCL10, BNIP5, C1orf115, C2CD2L, C3orf52, C6orf132, CANT1, CAP1, CAPN5, CAPN8, CASP10, CASP7, CCDC68, CCDC80, CCNG2, CD2AP, CD58, CDCP1, CDKN1A, CEACAM5, CEP170B, CFL1, CHMP2B, CKAP4, CLCN3, CLDN12, CLDN7, CLUH, CNR1, COL17A1, CORO2A, CREB3L1, CXADR, DNAJB11, DNAJC10, DOT1L, DSC2, DSG2, DTYMK, ECT2, EHF, EPAS1, EPCAM, EPHA2, EPHA3, EPHA4, ERRFI1, EZR, F2R, F3, FBLIM1, FERMT1, FHL2, FOXA3, GABRE, GALNT3, GALNT5, GBA1, GCNT3, GCSAM, GPD2, GPRC5A, GSKIP, HIGD1A, HK2, IBTK, IL22RA1, INAVA, INPP1, ITGA6, ITPRID2, IVNS1ABP, JOSD1, KCNK1, KCNK6, KDELR3, KLF3, KLF4, KRT20, KRT8, LAMB3, LATS2, LDHA, LMO7, LRRC8A, MAP2K3, MAP3K1, MCL1, MDK, MFSD2A, MISP, MLPH, MSI2, MST1R, MUC1, MUC13, MUC4, MXD1, MYD88, MYH14, NDFIP2, NECTIN2, NHERF1, NT5C3A, OPTN, P2RY2, PARD6B, PARP12, PBX3, PERP, PHLDA1, PITPNM1, PKP3, PLAC8, PLCB3, PLEKHA7, PLS1, PPP6R1, PRELID3B, PRSS12, PTPRH, PTTG1IP, RAC1, RALB, RAPH1, RASEF, RASSF6, REG4, RFK, RHOC, RHPN2, S100A16, S100P, SACK1G, SACK1H, SBNO2, SCNN1A, SDCBP, SDCBP2, SEC14L1, SEC24D, SEMA4B, SERPINB1, SERPINB6, SERPINB8, SGMS2, SLC1A1, SLC2A1, SLC35C1, SLC40A1, SLC44A4, SLC49A4, SLC5A1, SLC6A8, SLC9A9, SMAD3, SPDEF, SPNS2, ST14, SULF2, SUSD6, TBC1D2, TENT5A, TJP2, TJP3, TM4SF1, TMC5, TMED9, TMEM45B, TMEM54, TMPRSS2, TNFRSF12A, TNFRSF1A, TNFRSF21, TNFSF10, TPD52, TRIM14, TRIM15, TSPAN1, TSPAN3, TSPAN8, TTC39A, TUBA1C, USB1, USP13, USP53, USP54, ZER1, ZNF483, ZNF540, ZNF559, ZZEF1
Column: mmc1.xlsx-Supplementary_Table_13-Unnamed_12
Caption: Supplementary Tables 1-16, 18-20, and 22-24

Genes (399): ABHD2, ABTB2, ACSL3, ACTG1, ACVR1, ADGRE5, AGR2, ALAS1, ALDH2, AMD1, AMIGO2, ANKRD36C, ANKS6, ANTXR2, ANXA3, ANXA4, AP2A1, AP2B1, ARF4, ARFGEF3, ARHGAP26, ARHGEF38, ARL4A, ARL5B, ARL6IP5, ASL, ATG2A, ATG4A, ATOSB, ATP10B, ATP1B1, B3GNT3, B3GNT5, B3GNT6, B4GALNT3, B4GALT1, B4GALT5, BAG3, BAK1, BCAN, BCAS1, BCL10, BCL2, BDKRB2, BEX3, BICDL2, BNIP5, BTNL3, C2CD2L, C3orf52, C6orf132, CANT1, CAP1, CAPN8, CAPN9, CAPS, CAPS2, CASP7, CBX7, CCDC68, CCDC85B, CCNG2, CCNYL1, CD276, CD59, CDC50B, CDCP1, CDK2AP2, CDKN1A, CFL1, CHMP1A, CHMP2B, CKAP4, CLCN3, CLDN12, CLDN7, CLIC5, CLRN3, COL17A1, COQ2, CORO2A, CRACR2A, CRB3, CYB561, CYP3A5, CYSTM1, DDX60, DEDD2, DHRS7, DLG3, DNAJC10, DOK4, DSG2, DUOX1, DUSP5, DUSP6, ECT2, EEIG1, EFNA2, EHBP1L1, EHF, ELF3, EPCAM, EPHA2, EPHA3, ERN2, ERRFI1, ERVH48-1, EZR, F11R, F2RL2, F3, FAM135A, FAM53C, FBLIM1, FER1L6, FERMT1, FHL2, FOSL2, FOXA3, FRMD3, FSD1L, FUT3, FUT4, GABRE, GALNT3, GALNT7, GBA1, GBP3, GCNT3, GDA, GFPT1, GLIPR2, GLUL, GMIP, GNAO1, GNE, GPD2, GPNMB, GPR153, GPRC5A, GPX2, GTF2E2, GTPBP2, HAS2, HDHD3, HECTD2, HHLA2, HK1, HK2, HPGD, HRH1, HSD17B12, HTATIP2, IBTK, ICA1, ID1, IFI27, IFIT1, IFNLR1, IL18, IL22RA1, INPP1, IRS2, ISOC2, ITGA6, ITGB4, ITGB6, ITPR3, ITPRID2, IVNS1ABP, JOSD1, JPT1, KAZALD1, KCNK1, KCNK6, KCNN4, KDELR3, KLF16, KLF3, KLF4, KLHDC1, KLHL15, KLHL25, KRT18, KRT20, KRT8, L3HYPDH, LAD1, LAMA3, LAMB3, LATS2, LDAF1, LIN7A, LITAF, LMO7, LPIN2, LRRC8A, LRRFIP1, MAFG, MANSC1, MAP1LC3B, MAP2K3, MAPK3, MAPK6, MAST3, MBOAT2, MCF2L, MEAK7, MECOM, MELTF, MET, MFSD2A, MISP, MLPH, MPP3, MROH6, MST1R, MUC1, MUC13, MUC20, MUC4, MUC5B, MXD1, MYD88, MYH14, MYO1E, NDFIP2, NECTIN2, NHERF2, NOSTRIN, NPDC1, NR2F6, NT5C3A, OAS1, OCIAD2, OGDH, OPTN, P2RY2, P4HA2, PARD6B, PARP12, PBX3, PDGFA, PERP, PGK1, PGM3, PGP, PITPNM1, PLA2G4F, PLAC8, PLEK2, PLEKHA7, PLEKHS1, PLK2, PLPP2, PLS1, PMEPA1, POGLUT1, POLD4, PON2, PPP1R14D, PPP2CB, PPP2R5B, PPP4R1, PPP6R1, PRSS3, PTK6, PTPN3, PTPRH, PTTG1IP, RAB27A, RAB27B, RAC1, RALB, RAPH1, RASSF6, REG4, RFK, RHBDF1, RHOC, RHPN2, RIOK3, RIPK3, RP2, RRAGC, RRBP1, S100A14, S100A16, S100P, SACK1G, SACK1H, SAMD8, SAMD9, SCNN1A, SEC23A, SEMA4B, SERPINB1, SERPINB6, SERPINB8, SERTAD1, SGMS2, SH2D3A, SHB, SIRT7, SLC17A5, SLC1A1, SLC1A5, SLC25A24, SLC2A1, SLC2A13, SLC35C1, SLC37A1, SLC40A1, SLC44A4, SLC45A3, SLC45A4, SLC46A3, SLC49A4, SMAD3, SOWAHC, SOX13, SPATS2L, SPDEF, SPINK4, SPNS2, SPRED2, SPRY2, SSBP2, ST14, STAT3, STK17B, SULF2, SUSD6, SYNGR2, TBC1D2, TBC1D4, TENT5A, TICAM1, TINAGL1, TIPARP, TJP2, TJP3, TLCD3A, TLE1, TM4SF1, TMBIM1, TMBIM4, TMC5, TMED3, TMEM11, TMEM116, TMEM39B, TMEM45B, TMEM54, TMPRSS2, TMPRSS3, TNFRSF12A, TNFRSF21, TNS4, TOM1, TP53I3, TPD52, TRAM2, TRDMT1, TRIM14, TRIM15, TRIM3, TRIM31, TRIM40, TRPA1, TSPAN1, TSPAN3, TSPAN8, TSPO, TTC22, TTC39A, TTC39B, TTLL12, TUBA1C, UBALD2, USB1, USP43, VAMP8, VEGFA, VILL, WDR35, WDR44, XDH, ZBTB39, ZER1, ZFP90, ZMAT1, ZNF177, ZNF540, ZNF550, ZNF559, ZNF615, ZNF862
Column: mmc1.xlsx-Supplementary_Table_13-Unnamed_13
Caption: Supplementary Tables 1-16, 18-20, and 22-24

Paper: PMC7516468 (part 3 of 9)
